Source: Rummagene, which extracts columns of genes from supplementary tables. Genes are given as human symbols even where the study used another organism, and not in the table's order.

Genes (23): IL17A, TOP2A, STAT3, SIRT1, APOC1, OIT3, PIM2, CCL7, CD274, YAP1, IL37, B3GALNT2, RIGI, SERPINE1, PLA2G7, CXCR4, CXCR2, FOXO1, PTK2, OXCT1, MYC, JUN, IL6
Column: mmc1.docx-0-Molecular_pathways

Paper: PMC12856307
